Paper: PMC12891089
Source: Rummagene, which extracts columns of genes from supplementary tables. Genes are given as human symbols even where the study used another organism, and not in the table's order.

Column: frabi-05-1632790.nxml-Table_4-Gene
Genes (6): SLC22A8, GCLC, NR1I2, ABCB1, ABCC4, PTPN22
